Paper: PMC9748256 (part 1 of 3)
Source: Rummagene, which extracts columns of genes from supplementary tables. Genes are given as human symbols even where the study used another organism, and not in the table's order.

Column: mmc2.xlsx-mmc2-genename
Caption: the calibration, we created a data set, referred to as the ClinVar 2019 set (**Data S1**)  Data S1. ClinVar 2019 data set
Genes (1886): PLCE1, SPTAN1, PACS1, OCA2, DYNC1H1, WDR19, SGCD, FLT4, PLA2G6, ADCY5, KIF5C, FLCN, PRDM12, RAD54L, PKP2, FBXO38, APTX, GLI2, MECP2, GRHL2, GDAP1, WFS1, GDF1, CYP11B2, C1R, TPK1, PLEC, LGI1, TULP1, DOK7, MTO1, INS, ARG1, DNA2, HERC1, ANK1, OPTN, GBA1, SIPA1L3, ABAT, DCDC2, AUTS2, ATP8A2, KCNA2, BCKDHB, SLC4A1, CTNS, TSHR, EIF2AK3, LIPC, NDUFAF2, COL11A1, EPCAM, NPRL3, GABRG2, COL3A1, ADAR, SLC38A8, WNK1, PRUNE1, LARS2, ACTA1, ATRX, MTHFR, CACNA1C, NOTCH3, SCNN1A, GJA1, CHRNB1, ZIC3, DEAF1, IL2RA, MOCS2, GAA, XPA, TNXB, SLC24A1, CNNM2, BTD, DPYD, CARMIL2, DNAH5, BRIP1, ZNF423, KRT4, PALB2, DLD, COG4, GNPTAB, UBE2A, PAH, PIEZO1, SEPTIN9, GLMN, CENPE, ALG6, SCN5A, KRT6A, DEGS1, NLRP12, DIS3L2, MT-ND4, F5, MYPN, PC, CD164, IGHMBP2, CACNA1F, DNM2, PHOX2B, GATA2, CTNNB1, RAG2, ZSWIM6, PUS1, NDUFS7, SHANK3, ATP7A, VPS13A, ZEB1, TYMP, DNAJB6, SCNN1G, POLG2, ZBTB42, PDGFRB, TNFRSF1A, NEFL, ZFYVE26, EP300, PJVK, DPT, TCOF1, OCRL, SETX, GLUL, KLHL24, CTCF, AARS1, SLC45A2, ABCC6, KCNH1, PKLR, ARX, CYP27B1, BCAP31, LRTOMT, IL7R, HGD, ESRRB, CCDC88C, ATP6V1B2, NIPBL, POMT1, TSHZ1, COCH, ATM, TMEM43, CSNK2B, MESP2, HCN1, EIF2B4, GJB3, MFRP, DLX3, PYCR2, GFM1, TFAP2B, CHRND, BIVM-ERCC5, CLCN1, KMT5B, GSDME, MT-ND6, HCN4, PIGG, HEXA, KIF1B, BRAT1, FASLG, GALC, C2CD3, DRD4, PDX1, WNT7A, LRBA, SMAD2, OTOF, HK1, EPS8, FRAS1, HADH, MAGT1, TIMM50, DSG2, APP, IFITM5, ADSL, CALM1, SLC16A2, ECHS1, JAG1, NDUFA9, ADA, IVD, CACNA1A, HPD, PPP2R5D, ITGB4, EFEMP1, LAMC3, SLC12A6, SLC6A1, STRA6, GYG1, INSR, TSPEAR, DARS2, BCL11A, SLC25A46, RAD51D, IL12B, ABCB11, TP53, BCOR, GATM, RLIM, MARVELD2, MYLK, TCF4, LDB3, ABCB7, GNPTG, SUCLA2, GDI1, IFT172, LPIN2, TMPRSS3, TCAP, ITGA6, GLRA1, FANCL, NOTCH2, OGT, CHN1, FANCI, CDH1, PDGFB, EARS2, POLR1C, ACOX1, GFPT1, TWNK, MB, AIFM1, WNT5A, DDC, GPR143, THAP1, TP63, KIF5A, FLVCR1, FGA, HEXB, CBS, DACT1, NUP133, ZAP70, CACNA1G, CD40LG, PPT1, GDF6, CYBB, NR0B1, FDXR, EDA, ACADM, NHEJ1, CRYBB2, MPDU1, LIAS, DHH, ARSL, CNGB1, SAG, TELO2, COMP, ADAMTSL4, SOX5, EBF3, COL6A1, FANCA, CFTR, TUBA1A, ADAMTS2, RARS1, IGF2, BRAF, LAMB1, ERLIN2, JAK3, NR3C2, MARS2, ZBTB18, RSPH3, TBL1XR1, GPC4, GSN, DYNC2I1, AFG3L2, SLC2A9, BMPR2, CYP17A1, MYH10, HCCS, CIITA, HADHA, CYP19A1, DCTN1, OTOA, UQCRQ, PGK1, GSS, ATP2A2, UQCRB, SALL1, GREB1L, SCN1A, FOXN1, TNFRSF4, CEP120, RPGR, ANKS6, ARHGEF9, MORC2, TUBG1, STAG1, ITGA3, NLRP3, BSND, G6PC3, GABBR2, AGA, ATPAF2, MTOR, NFIA, QDPR, TBC1D4, SPTB, FANCF, PIGO, PSAP, ERCC4, ESPN, KDM1A, TPRN, GALNS, DES, MT-ND2, BRCA1, MPL, TTBK2, COQ9, PTEN, ERCC6, ACTN1, HPS1, PTPRQ, ZNF292, SYN1, PIK3CA, TECTA, SP110, SMARCA4, EPHB2, DNAI1, SUOX, PKHD1, FGFR3, CLN8, SIX3, PIKFYVE, LCAT, ABCB4, SLC10A2, ATL1, DCLRE1C, CDH15, ANK3, ANKRD11, HARS1, DSCAM, RUNX2, HIKESHI, EYS, ASPM, GATA6, MKKS, TNFAIP3, COQ6, VRK1, MITF, SPRED1, OXCT1, CDKL5, MEGF10, ADGRV1, TAP1, IFT27, SOX2, NR2F2, SH3TC2, MFN2, TMEM231, SLC46A1, ROBO2, LIPH, PCSK9, FLNA, SRCAP, TTN, IDUA, HSPG2, RB1, PTS, NKX2-1, PRKDC, PEX2, COL18A1, POLR1A, RBFOX3, FOXE3, CHD4, GAMT, HPRT1, ATP1A2, RAG1, TPM1, IL17RA, LPL, OFD1, WNT7B, ZFP57, NEB, SIK1, RPS24, UNC80, RAD51, MLH1, CERT1, NALCN, CPLANE1, CLPP, LPIN1, CALM3, MAP2K1, HRAS, RAB39B, SQSTM1, CACNA1D, WNT10A, EED, BMPR1B, SLC40A1, CWF19L1, TCIRG1, STXBP2, PPARG, EYA4, AMER1, OBSCN, MT-ATP8, PUS3, COL11A2, ODAD1, SDHC, MSTN, GUSB, PIK3R2, ALMS1, AGPAT2, AP4S1, ATP1A1, DSP, EZH2, LONP1, CDKN2A, ADAMTS18, UMPS, POC1A, COL4A5, BICD2, ARF1, CTLA4, PRDM5, PCNT, NEXN, IFT80, AFG2A, CTC1, RPS29, PARN, ITGA2B, COA6, KAT6B, RUNX1, LRRK2, HEPACAM, BCKDHA, SAMD9, CDK10, GMPPB, FUS, FGFR2, MT-ATP6, CAD, CACNB2, DRC4, NKX2-6, EMG1, CHEK2, F11, DOCK8, C3, TK2, PRKAG2, SKIC3, ALX4, PTPRO, NODAL, RRAS2, AMN, CD96, PIK3R1, HGSNAT, KCND3, BRCA2, MYH2, MEF2C, CNTN1, SNRNP200, TCTN3, FXN, ARHGEF10, ZNF335, SELENON, KMT2A, KCNJ5, GHRHR, RBPJ, NPC2, SCN1B, RIGI, MYH8, ARID1A, PIP5K1C, NPHS2, ILDR1, ABCC9, TGFBR1, PNPO, GATAD2B, KARS1, ABRAXAS1, KANSL1, SLC26A4, DAG1, KIF2A, GNAT1, VPS13C, FLNB, CDKN1B, TBX1, MED17, CBL, CASQ2, EPPK1, MUSK, CEP152, AICDA, MYOZ2, TNNT2, GCH1, STK11, GUCA1A, ZMYND11, NR5A1, FRRS1L, ENPP1, SGCA, TDP1, FAR1, TEK, MAP2K2, RANBP2, ELN, SLC1A1, SPTBN2, TUBB, COL4A4, STIM1, ACTA2, MTRR, OTX2, FOXG1, KCTD7, MAP3K1, PMP2, GPC3, TGIF1, PYCR1, AFF4, COG8, NHLRC1, SLC25A4, TYR, PDHA1, MYH3, DSE, APOA1, RET, IFT122, LEPR, CEACAM16, RPL10, NDUFS8, GCDH, G6PD, MGAT2, LBR, ALG13, CAMTA1, SLC25A22, RPS6KA3, FREM2, AP4B1, KCNJ2, F10, ALDH5A1, FREM1, ACTN2, SMCHD1, TGFB1, POLR3A, BAG3, OAT, TNNT3, CTNNA1, RHBDF2, ORC6, F9, SEMA4A, SERPINI1, KMT2D, PRSS1, STING1, MOGS, EIF2B5, RAB27A, CP, AIRE, L1CAM, MED23, NLGN4X, KIAA0586, TGFBI, PEX7, TOR1AIP1, IKBKB, ITGB2, KRT6B, MYO7A, AKT1, MSH2, WDR45, GLDC, ARFGEF2, COL9A3, NEK1, APC2, COL7A1, PLEKHG5, FOXC1, CANT1, NPHP3, TMEM63A, STIL, NRXN3, TGFBR2, SCYL1, RSPH1, MKRN3, PNPLA1, PDHX, PTRH2, USP9X, GLIS2, GRIP1, RASGRP2, TINF2, SOS1, SLC35C1, DNMT3B, COX20, SLC6A8, RTEL1, CARD11, SACK1H, STRC, AIP, PREPL, TBCD, DOCK6, ATP5F1A, A2ML1, TMC6, MAF, SCN8A, NBN, EFTUD2, BBS12, FGG, PCDH15, RIPOR2, AGRN, SPTLC2, FYB1, CSF2RB, MFSD8, SLC6A9, STAMBP, TMEM132E, NDUFB9, DNAAF4, ZNF407, CASK, SMN1, GFM2, SARS2, ORAI1, PROM1, CHRNB2, RELN, ARSB, TMIE, POLR1G, EFEMP2, LAMC2, PHF6, CUL3, NSD1, DNAAF5, SCN10A, LAMA4, ATP8B1, RNF113A, MRE11, LRPPRC, TUFM, DPYS, HCFC1, NR2E3, VCP, PRPF8, MBTPS2, TSEN54, MIPEP, NPHP4, POU1F1, BAP1, GCK, DIABLO, POMT2, CD59, FANCD2, PLOD1, KCTD1, KITLG, PAX3, INPP5E, ELP1, PRX, ZMIZ1, CRB1, SEMA3D, ZC4H2, SMS, PDE6C, ELANE, WDR26, EPM2A, DMD, SLC52A3, NSD2, SLC13A5, RERE, DCX, COQ4, LMNB2, TBX6, SLC29A3, WDR81, MYL2, MYBPC1, NEXMIF, GJA8, PHKA2, SERPINC1, FOXF1, HMBS, IKBKG, MMAA, ITGB3, ALS2, AFF3, CDH23, DOLK, TBC1D24, PPP2CA, KCNB1, DTNA, FARS2, CCDC40, TCTN1, FBXO11, VPS13B, TUBGCP4, LARP7, TNPO3, ETFB, CC2D1A, NDUFS3, NLGN3, ASNS, NDUFV1, HADHB, TRIO, HSPB1, PDHB, PMS2, CALM2, SMAD9, DDX3X, CYP11A1, TRPC6, CLN3, FZD6, ATL3, WASHC5, CCM2, MMACHC, ITPR1, SETD2, PDYN, PTPRC, ALG2, NPR2, CHRNA4, SCARB2, HBB, MTRFR, WDR36, TMEM240, ACADVL, FOLR1, GPR179, BCS1L, DPAGT1, NF2, SOX11, ALAS2, PRICKLE1, SRP72, PTCH2, KRT83, KCNA5, KRT10, PLOD2, RAI1, COX15, KRT14, ABCA1, CPT2, HARS2, EPB41, FGF10, IMPDH1, HTRA1, RRM2B, CNGA3, GABRB1, PKD2, TUBB4A, EPB41L1, STAT5B, ALDH3A2, KCNMA1, ATP6V1A, DHX30, COL5A2, KCNQ4, USH1C, STXBP1, RTN2, COL6A3, PROP1, BEST1, SETD5, SMC3, CLPB, COL4A1, TH, FOXP1, SPG7, TPM3, MTTP, MYO6, GTPBP3, GJA3, EDNRB, ATP1A3, NARS2, CD2AP, TLK2, DPM3, COLQ, ACE, FAM20C, CCNO, OPA1, KIAA0753, MPI, CPT1A, EXT1, CCBE1, MEFV, HNRNPK, FIGLA, RAPSN, MCOLN1, DUOX2, PROS1, CFH, DNAAF1, ITGA7, ALK, MEF2A, BARD1, SLCO1B1, NPC1, BUB1B, TOE1, KRAS, POLD1, SRY, UBE3B, KRT5, CETP, BTK, NAGS, ETFA, PTCHD1, TMEM127, EPHA2, TREM2, EIF2AK4, DNAAF3, MT-ND5, ADAM17, HUWE1, KCNV2, DNASE1L3, CDK5RAP2, POLE, TRAPPC11, PCARE, WHRN, HGF, FAM111B, PCYT1A, SHANK2, UBR1, OTOGL, YARS1, ZDHHC9, TRPM6, MAN2B1, KCNQ2, FZD4, NTRK1, GRHPR, ADNP, COX7B, ASL, CCDC22, TRPV4, DCHS1, KMT2B, BLK, SOBP, COPA, RECQL, PAFAH1B1, HMGCL, PORCN, SLC22A5, SLC2A1, KRT2, COX10, COL5A1, CHD3, PEX6, BLTP1, TALDO1, MCCC2, SOX4, P3H1, WDPCP, GPAA1, PRDM8, SYNE1, PURA, SLC39A13, IL1RN, KRT1, HLCS, HACE1, TUBB2A, DNMT1, ABCA12, SURF1, UNC13D, ABCA4, GPC6, NIN, BBS10, GAD1, P3H2, SPTLC1, LAMA3, GATA5, NOG, PRKN, COL1A2, TBXAS1, SLC9A3, SCN9A, RS1, CHD2, TNR, MT-ND4L, TTI2, ANLN, TRPS1, NDUFS1, ACAD8, INF2, GRIN2B, CRPPA, COL10A1, THOC6, CLCN5, GPSM2, MPC1, SH2B3, EIF2S3, NFKB2, VARS1, PHEX, RAD51C, CEP290, PCCA, TCTN2, SLC2A10, OBSL1, CPT1C, USP53, GLE1, PNPT1, GABRB2, TGM1, POU4F3, CFI, RNASEH2B, EPHB4, PMP22, CDC73, MYH14, POGZ, CACNA1S, DST, L2HGDH, ENG, AMT, ABCA3, CC2D2A, RPS10-NUDT3, HNF1A, CARD14, ALDH7A1, ALDH18A1, XIAP, CACNA1H, NUBPL, MTMR2, SOX9, TFR2, DNM1L, NPHP1, PBX1, EGFR, HAX1, PTDSS1, TRIM37, KCNJ11, MPDZ, TRIP11, EHMT1, PQBP1, DOCK7, SATB2, KCNQ1, RARB, SERPINB6, MC4R, NOD2, APOA5, DNAAF2, GABRA1, EYA1, PRDM16, GLRB, FSHR, IFT140, CTNNA3, PRPH2, DSC2, ESCO2, WT1, TNNT1, ACAN, FANCG, ACTG1, DDX41, CLTC, SNX27, FBP1, NR2F1, GM2A, FA2H, MYH7, KLHL40, BBS2, MSH6, FMO3, YARS2, MMAB, BBS4, CYP26B1, MT-CO3, VSX2, GJB2, TGFB2, OTC, OCLN, SKI, FUCA1, SDR9C7, ETV6, FECH, IDH2, RDX, KCNK3, LOC102724652, FYCO1, AMHR2, SLC6A5, PSTPIP1, MLYCD, GRID2, TAT, MAP3K7, SLC33A1, RYR2, NUP107, AHDC1, SLC18A2, COL27A1, CR2, IHH, PRKG1, SACS, TRPM4, MT-CO2, COL12A1, NKX3-2, NEK9, PPP2R3C, XRCC2, SPTA1, OTOG, RAD50, SYNGAP1, ACVRL1, SLC35A3, KCNT1, AMH, CYP21A2, F13A1, NSUN2, MATN3, NDUFA11, PLK4, ALG1, SMC1A, KRT13, LYZ, AKT3, ZNF469, NDUFS6, COL1A1, PIGA, PEX5, CDKN1C, TNFRSF11A, IGF1R, ACSF3, ALDH1A3, SCN11A, LAMA1, F8, WRN, NAA10, NAGLU, SRD5A2, FGD4, WDR72, MAGEL2, HPS5, UFSP2, LRSAM1, COL6A2, ODAD3, FOXL2, FARSB, PRKD1, MED25, DNAI2, EDARADD, DICER1, ALG11, RTTN, PPP1CB, PADI3, UQCRC2, MYT1L, CARS2, GJB1, CYP11B1, MAOA, PTPN11, SLC25A15, ACTC1, CYP27A1, CUL4B, ADAT3, ABCC2, SZT2, ZBTB24, FGF8, PRRT2, CPS1, VCAN, AP5Z1, RELA, SLC6A3, NHS, LMNA, COG6, CEP83, TRIOBP, SUCLG1, COA8, CLDN14, LAMB3, PDE4D, FANCC, SMPD1, MET, FMR1, LEP, TGM6, EHHADH, PDSS2, EPAS1, COQ2, TBX4, COL17A1, ST3GAL3, IRF6, CLCN7, PIGQ, KCNJ13, BBS7, FGF23, BRSK2, CHRNE, AHI1, SPR, LIG4, UBIAD1, IL17RC, PLP1, KCNH2, FOXP2, CYC1, RP2, NDUFA10, TUBB2B, ADGRG1, TMC1, WDR35, FH, BIN1, NF1, ORC4, EVC, DYRK1A, POLG, SMAD4, SRPX2, STX1B, CSPP1, MRAS, TRPM1, IDS, TAPT1, MT-CO1, CSRP3, SGSH, G6PC1, SOS2, MNX1, MYOT, ARSA, CHD8, TAF1, IKZF1, TNNC1, CHKB, PYGM, ARHGAP31, FOXRED1, ACAT1, SLC34A3, WAS, FBN2, CHAT, POMGNT1, ROBO3, WNK4, RIMS1, ALOX12B, GRIN2A, PAX9, FTSJ1, MUTYH, CCDC39, RFT1, PIGN, KIF7, GORAB, EFNB1, EPG5, THRB, OPA3, TRIP12, UBA1, SCN4B, ELAC2, TBX3, KCNA1, ASXL2, MAX, RALGAPA1, UNG, CA4, GDF3, DVL1, AGK, GLA, TUBGCP6, ETFDH, GLI3, KCNJ6, SMARCAL1, SLC26A2, GBA2, NBEAL2, ITGA8, CDH3, CNTNAP1, TACR3, FGF12, SMAD6, KDM6A, ERCC8, GRIA3, SERPINA1, FANCB, AXIN2, TBX5, HSD17B4, SLC35A2, ATP2B3, AGL, PTH1R, TRMU, PNKP, AUH, GRIN2D, POR, SBF2, GNE, PXDN, ALPL, COL4A2, CSNK2A1, MYO15A, PAX6, ALG12, TRAF3IP2, PLCG2, RIN2, OPHN1, LGI4, GRHL3, TBR1, AMPD2, CAV3, HIBCH, SLC25A12, BRPF1, BLM, LRRC41, WDR62, CHM, HYDIN, TGFB3, CYP4F22, HNRNPDL, PLD1, SIGMAR1, AFF2, SH2D1A, SDHB, PDSS1, PIEZO2, MLH3, MRPS16, CDT1, TRMT5, EGR2, RPGRIP1L, CCDC78, GABRB3, SLC26A1, REEP1, APOB, GATA3, GNB1, NOTCH1, LYST, HPS6, ACADS, COQ8A, VAMP1, PLCB1, HNF1B, CACNB4, HECW2, FOXP3, LOXHD1, LRMDA, AP3B1, COL4A3, TPM2, ROR2, CRB2, GBE1, SLC25A24, DNAH1, STAG3, ZMPSTE24, PNPLA2, HOXD10, ATP2C1, ATAD3A, CLRN1, MED12, MCPH1, CDK13, PEX1, MMUT, LHCGR, SLC25A3, TRRAP, IFIH1, AR, DEPDC5, COL9A2, EDN3, PTCH1, SCN2A, SMAD3, SPART, CLCN4, SMARCE1, SLC9A6, TTPA, GYS2, TTC19, MT-ND1, PCCB, ALOXE3, SLC39A4, STAT3, SYT2, PDE6B, SHH, KCNH5, CPAP, ZBTB20, CNTNAP2, XPC, ETHE1, CHST3, DOCK2, NDUFAF1, GRM6, GYS1, UMOD, CHCHD10, SCO1, KIF11, PHIP, RBM20, MPZ, CHRNA2, ERCC2, CACNA2D2, SETBP1, FBN1, MEIS2, RP1L1, TTC7A, GRIN1, ARID1B, LZTR1, FGD1, NDUFB11, SBF1, CFC1, ATP7B, CREBBP, GNRHR, ACTB, MYCN, MCCC1, CTSK, SDHD, LRP5, ABCC8, KIF1A, ASXL3, AARS2, PITPNM3, VHL, TRAF7, RASA1, SRD5A3, PDZD7, SPINK5, ERBB2, ALX3, LMOD3, LYRM7, POLR3B, KDM5C, KCNC3, HNRNPU, ADAMTS10, GP1BA, KNL1, CSF1R, GLB1, SCN3A, NKX2-5, RPGRIP1, RSPH4A, USH2A, PIGM, TANGO2, NHP2, ZEB2, SH3BP2, GJB6, UBE3A, ACTL6B, RGS9BP, PHKA1, DNAH11, TSEN2, RBFOX1, GFER, CYP2U1, TPP1, DDOST, KAT6A, IL17RD, MYBPC3, ZMYND10, KCNC1, P2RX2, SLC18A3, CRYAA, CDSN, DCPS, EEF1A2, RBP4, GRN, NDUFS4, FLI1, SLC26A5, GJC2, NFIX, GOSR2, COL2A1, MKS1, BDP1, CYBA, MERTK, LINS1, SPAST, IDH3B, SLC12A1, DNMT3A, MID1, DNM1, FLNC, MIP, MTFMT, CYLD, TTC8, CYB5R3, HYAL1, MYRF, ASPA, BBS1, APC, DARS1, SLC19A3, RAF1, PHGDH, MEN1, LAMB2, KCNQ3, ABCD1, GLIS3, PDGFRA, SERAC1, VWF, GCM2, VARS2, CCND2, ANKRD26, RAB3GAP2, CACNA1E, FIG4, SMARCA2, SPECC1L, TERT, MYO18B, SEC23B, GFAP, PMM2, EGLN1, LAMP2, HSF4, FGFR1, LTBP4, ATP13A2, IQSEC2, MED13, SLX4, ADGRG6, SLC52A2, EEF2, EIF2B2, NDUFS2, LMX1B, PEX3, TRDN, GNAO1, CHRNA1, POLK, SDHA, CCN6, SULT2B1, EXOSC3, GAN, DKC1, NDUFAF4, RARS2, ROM1, TNNI3, RYR1, RBCK1, KIT, NDUFAF5, LARS1, ISCU, ERMARD, RP1, ANTXR2, SPAG1, TOPORS, SCN2B, ASS1, ACTG2, SLC9A1, UBA5, PAK3, PLCB4, SIX6, NOBOX, CERKL, ELOVL4, FANCM, TSC1, ANOS1, F7, COG7, HOXD13, TREX1, RNF125, CHD7, HSD17B10, DIAPH1, RPE65, MTPAP, DSPP, RNF216, MYH9, ASAH1, SPG11, KRT16, ANO5, FMN2, WWOX, FAH, RINT1, FN1, TBCE, GIPC3, RECQL4, MYH11, HDAC8, MEGF8, CASR, IRF2BPL, MYO3A, MBD5, PCDH19, IL2RG, PIGV, EMC1, EFHC1, EMD, KMT2C, TACO1, TMEM67, SLC37A4, CRYM, TMEM70, PKD1, DYSF, GALT, DNAH8, SLC5A2, B9D1, FAT4, ACAD9, HINT1, SMARCB1, ALG3, RPL5, LOC102723475, RFX6, SLC20A2, F2, TSC2, GNAI3, MRAP, DYNC2H1, LDLR, NLRC4, NRXN1, SBDS, NBAS, GATA4, CLCNKA, SLC12A3, ACSL4, SHOC2, DHCR7, GFI1B, JUP, TPO, CUBN, MLC1, ANO10, CAPN3, CLN5, AMACR, PAX2, HMCN1, DENND5A, KIF21A, SEPSECS, FASTKD2, BSCL2, CUL7, SCN4A, MTM1, KCNE1, PRF1, LHFPL5, MYL3, EDAR, GALK1, STS, KBTBD13, MYO5B, RAB3GAP1, PNPLA6, NDP, HSPD1, JPH2, SLC4A11, COL4A6, DHTKD1, CEP164, CLN6, MED13L, UQCRFS1, RAD21, NDUFAF6, SIX5, ALPK3, TYRP1, SOX10, PSEN1, STAT1, SYNE4, IFNGR2, NRAS, MMP13, LAMA2, DHDDS, TFAP2A, EXT2, DGUOK, GNAS, BMPR1A, FAS, DBT, PROC, AQP2, RIT1, AP4M1, TRAPPC9, SLC25A19, MYH6, PPP2R1A, PMPCA

Column: mmc2.xlsx-mmc2-Ensembl_geneid
Caption: the calibration, we created a data set, referred to as the ClinVar 2019 set (**Data S1**)  Data S1. ClinVar 2019 data set
Genes (1879): ATPAF2, TMEM63A, DNA2, NLRC4, MPDZ, SPTAN1, LAMB1, P3H1, KRT6B, NDUFA10, PUS1, TBX4, OPTN, BBS7, RAB39B, NKX2-1, GUSB, ITGA3, CLCN4, TRIP12, HCFC1, IL17RD, F8, LOC128125816, MITF, HYDIN, PTPRQ, GABBR2, SLC25A3, TRPM4, LRP5, MTPAP, FTSJ1, BLK, LEPR, FANCB, NDUFS8, ACTG1, XPC, GFER, PTPN11, ATP6V1B2, CPT2, LAMP2, BRIP1, SMC3, TALDO1, GJA1, GNAO1, WNK1, PTCH2, HGSNAT, ERBB2, ABCC8, SLC9A6, MCCC1, NEFL, IL7R, DNM1, FANCL, CRPPA, GALNS, PHEX, SLC1A1, SIX3, COA8, FOXC1, TGM6, SMN1, P3H2, AR, SLC35C1, FOXN1, CP, TMPRSS3, RFT1, PMP22, TANGO2, KRT4, SOX2, PRKN, ACAD8, PDGFRA, LINS1, KCNC3, TMIE, KIF2A, LAMA2, PMPCA, ACADS, MEFV, LHCGR, SETBP1, NIPBL, KIAA0586, CYBB, OCLN, DICER1, TDP1, DCDC2, CDK10, CYP11B2, SYNE1, ILDR1, TPM2, FMR1, SCN9A, DHCR7, KCNH5, ESCO2, CARS2, NDUFA11, PIGO, NPHS2, BRAT1, DNAI1, TUBG1, PNPLA1, CACNA1F, MAOA, ERCC8, MFRP, KCNT1, MNX1, TRDN, KCNMA1, SURF1, SLC25A4, F5, COG7, PLEC, PPP2R3C, COL11A2, RFX6, PDE6C, ALG12, WNT7B, PNPLA6, PAX9, MAP2K1, OPHN1, ANTXR2, TMEM231, UQCRC2, KLHL40, ACOX1, DIAPH1, COA6, KCTD1, POLG2, GATA6, SYNGAP1, BRAF, FRAS1, EIF2B2, SCNN1G, ALDH18A1, ACAD9, TUBA1A, NPC2, TSHZ1, ADAMTSL4, RAB27A, IFIH1, CYP21A2, RIMS1, TMC1, HMCN1, BMPR2, LARS1, TIMM50, COL5A1, CDKL5, ALDH7A1, ANLN, ZBTB20, GLE1, DNAH5, UBA5, FUS, CDK5RAP2, KCTD7, ADAR, COPA, RAG2, CRYBB2, FAH, IDH2, ASPM, CA4, TH, HGD, CASK, RECQL4, COL4A5, SLC6A3, WNT10A, C2CD3, TREM2, SEPSECS, TCF4, CHN1, RET, LPIN1, CTNS, FMO3, NPR2, NBAS, RIT1, GDF1, CHD8, CHST3, GSDME, COL27A1, COLQ, ABCB7, SLC20A2, MYOT, BMPR1A, CERKL, CACNA1G, CC2D2A, BBS10, KCNQ2, PTCHD1, LYRM7, PLEKHG5, SPTBN2, EPCAM, STXBP2, SH2B3, ZNF407, FBN2, MYO18B, TNNT2, MEGF10, PIGV, KDM5C, HNRNPU, TUBB2A, EPB41, A2ML1, IKBKB, AUH, GFPT1, POLR1G, PNPLA2, CYP17A1, WDR35, LHFPL5, BMPR1B, NDUFV1, MYO7A, CLN3, APC2, RRAS2, OTX2, MATN3, RPL5, ALPL, CPS1, IFITM5, RUNX1, ACTN2, RPE65, RPS6KA3, PDYN, MCOLN1, SCNN1A, NKX2-5, FLNC, HAX1, EIF2AK4, ANK1, PPARG, KNL1, CLN6, KCNH2, TNNI3, IFT27, CTCF, UQCRFS1, MARS2, CDKN1C, SIGMAR1, KRT14, TMEM67, TBX1, SNX27, MTMR2, NDUFAF5, AMER1, AMN, EPG5, NSUN2, SLC2A10, SIX5, GP1BA, TBL1XR1, GYS1, CLCN1, STAT3, PIGG, IFT140, OCA2, PUS3, ITGA2B, SLC34A3, PHOX2B, SRY, KITLG, RAI1, PCCA, CHEK2, CTNNA1, PIEZO2, TCTN3, CYC1, ARHGAP31, ATP8A2, SLC19A3, NPHP3, SPAG1, SGSH, RAB3GAP2, FSHR, USH1C, RERE, DNAAF1, COL2A1, NEB, OPA1, DPYS, PTEN, POLR3A, TUBB4A, CIITA, GJA3, POLD1, SLC33A1, MYLK, SLC29A3, TBCD, IKBKG, MAX, SARS2, DCX, NBN, LOC102724560, KIT, ATP1A3, DRD4, SEMA3D, ANK3, SZT2, DIS3L2, CHD7, RNF125, FLT4, F2, MBD5, SLC52A3, MAF, ZNF292, ANO5, KRT13, SCN4B, IL1RN, KCNA1, GCH1, CAD, STAMBP, RBPJ, ASL, FOXP2, ZBTB42, PQBP1, NR0B1, CSNK2B, LOC102723475, L1CAM, MYO3A, PEX2, TNNT1, COX15, TGIF1, GPC6, ORC4, KMT2A, SKIC3, SLC25A46, RPGRIP1, PREPL, MUTYH, HUWE1, CFI, SLC12A6, AFF3, ARHGEF9, SP110, CPT1A, AQP2, TNFAIP3, INS, CBL, ETV6, PIGQ, CAV3, POLE, GNB1, CDH3, COX10, CUBN, RIGI, SCN11A, SDHB, AFF2, PCCB, TSC1, FAT4, BICD2, BCKDHA, ALOXE3, OTOGL, RSPH4A, DEGS1, GJC2, SLC6A5, RNF216, ABAT, DDX41, DNMT3A, DSPP, RARS2, LRRK2, TERT, DDOST, MET, NTRK1, PIKFYVE, AGK, MORC2, PAX3, SH3TC2, ZEB1, OAT, WWOX, PPP1CB, LMNA, DTNA, TPO, SLCO1B1, GJB3, RAD51, ELAC2, CACNA1D, CNTNAP1, TTC7A, HADHB, MGAT2, HIBCH, SAG, EIF2S3, WRN, BTD, SLC6A8, SMC1A, PCARE, GNE, PHKA1, LYZ, PCDH19, TPM1, MEN1, BBS2, FGG, NDUFA9, FANCA, LOXHD1, ATP2C1, FBXO38, GATM, MCCC2, CERT1, CTNNB1, CTSK, VARS1, ZBTB24, SMARCE1, FANCD2, STX1B, ATAD3A, RBCK1, LIAS, LEP, PTPRC, SLC25A24, DOK7, ARID1A, FANCG, GOSR2, PPP2R1A, POR, DKC1, EMC1, SLC16A2, HBB, RP2, ABRAXAS1, HNRNPDL, FGA, WDR36, GLI3, KDM1A, GBA2, WNT5A, PGK1, TTN, SLC10A2, SYN1, INPP5E, GM2A, FLVCR1, RTEL1, ACTB, DPM3, EPPK1, OBSCN, GATA5, LRRC51, UQCRQ, GDAP1, MMAB, CALM3, CDH1, ADA, APOA1, SLC26A1, HPD, DYNC1H1, ACSL4, DOLK, MIPEP, BRPF1, STAT1, FAS, GRHL2, ABCC2, GUCA1A, TPRN, CWF19L1, LARP7, VAMP1, SLC9A3, ALDH1A3, CCBE1, PDHB, DBT, EMD, NLGN4X, DMD, HMBS, SALL1, GFAP, ATRX, PDSS2, THAP1, CYP11A1, AGPAT2, DNASE1L3, GRIP1, MLC1, CYP2U1, GRM6, ASAH1, TCAP, SLC37A4, BUB1B, SATB2, PTS, RPGRIP1L, VARS2, RANBP2, ATP8B1, PNPT1, POGZ, COL5A2, SCO1, KCNJ5, NF1, TNXB, GNRHR, IVD, CHD3, SH3BP2, COG8, CFTR, SAMD9, OFD1, STING1, AGRN, ST3GAL3, TPK1, KCNC1, SBF2, ENG, MYOZ2, FZD4, EIF2B5, IGHMBP2, DHTKD1, TTI2, ALPK3, RHBDF2, ESRRB, PIGN, TRPV4, EED, ERCC6, NOTCH2, SDHC, RAB3GAP1, BRSK2, NUP107, PRDM16, DPYD, RSPH3, SLC18A2, CDC73, GLIS3, PMP2, SKI, KRT10, TSC2, MFN2, TBC1D4, KCNA2, SYNE4, GRID2, MYH3, MRAS, HOXD10, P2RX2, MKKS, MRE11, SOX5, MTOR, ACVRL1, CAMTA1, SLC39A4, BRCA1, SCN5A, DSG2, SGCD, COL7A1, TREX1, ANKS6, ALG13, SRPX2, FBXO11, HNF1A, OGT, LPIN2, L2HGDH, GRN, PEX7, HPS6, ADAMTS2, MPZ, TGFBR1, MRPS16, SERAC1, PRKAG2, SRD5A3, SLC25A22, CSRP3, DNAJB6, VSX2, GLI2, TRAPPC11, TGFB2, GPC4, SLC45A2, RP1L1, IDUA, HK1, KCNV2, TRMT5, HSD17B4, UNC80, APP, POLG, DNAAF2, LIPC, ACAN, MAGEL2, HINT1, SERPINI1, USP9X, NODAL, TRAF7, NOTCH3, LARS2, GIPC3, LBR, ZMYND11, DNAAF4, DST, GSS, KIF11, ASXL2, MPC1, PRKG1, EFNB1, PHGDH, AHDC1, CLPB, WNK4, TYR, CEP152, LRSAM1, SETD2, SMCHD1, TNNT3, GRIA3, CSF2RB, EPAS1, LRRC41, TFAP2B, FGFR1, NRXN1, CCDC88C, NDUFS2, CACNA1S, PIGM, RB1, AARS1, ATP7B, CCDC22, PNPO, NSD1, RLIM, MYH7, TUFM, SLC2A1, BBS4, STAT5B, SMAD6, GREB1L, PDGFRB, SLC9A1, PDHA1, CRYAA, ZNF469, NPC1, KAT6B, PACS1, GAA, PAX6, GLDC, NIN, KIF1A, CDSN, NR2F1, DYRK1A, CCDC39, GNAI3, SHANK2, BARD1, TUBB2B, GNAS, HPS1, SLC6A9, NDUFAF6, MLYCD, DUOX2, DAG1, TTC8, VRK1, DLX3, TACO1, HYAL1, SPART, DSC2, WDR72, TNNC1, EHHADH, PDE4D, MYRF, GBE1, CHD2, CARD14, LZTR1, PKLR, LAMA3, CEACAM16, AFF4, GRIN2A, EPB41L1, COX20, EHMT1, REEP1, SPTLC2, PLK4, CNTN1, SLC38A8, SPTB, SH2D1A, NHS, COL12A1, MYH8, MLH1, MYH9, GJB6, ALS2, EZH2, MYL2, TOR1AIP1, EPM2A, HGF, TRPM6, GBA1, SOS1, KMT2B, IRF6, CYP27B1, ELN, SHANK3, NOBOX, ETHE1, HADH, ITGB2, GCK, PRDM5, TRMU, CHRNA1, MTTP, ABCB4, RS1, TBX5, HSPB1, GLIS2, GPR179, FYB1, ZAP70, LIPH, CCN6, EIF2B4, FANCI, G6PC3, ASPA, GRIN2D, PLCG2, SLC13A5, DOCK2, ORC6, LRBA, GRIN1, WNT7A, KRT6A, WHRN, AP4M1, RTTN, NKX2-6, HEXB, GLUL, FASTKD2, DEPDC5, PTH1R, SOBP, ASNS, PTPRO, NLRP12, COQ4, MYBPC1, MPI, EVC, FXN, ACAT1, ANO10, ATP13A2, CUL4B, IFT80, CNGA3, BCOR, SLC6A1, PDSS1, UQCRB, RYR2, ARSB, PLP1, MESP2, CRB2, KRT5, MKRN3, MAGT1, HSD17B10, ETFA, SLC52A2, GHRHR, EDAR, MSH2, DNAI2, FAM111B, COL9A3, TRPC6, GNAT1, PDX1, FARSB, ACADM, MCPH1, FH, SERPINA1, SYT2, BLTP1, CCDC78, LOC102724652, GALK1, PYCR1, GATA2, SMAD4, ADCY5, PTCH1, SELENON, MYH14, MAP3K1, GPSM2, LMNB2, BBS1, FOLR1, TFAP2A, ADAM17, TUBGCP6, COL4A3, UBA1, DRC4, PADI3, TECTA, MPL, SPG7, SMAD2, BIN1, ALX3, ELANE, SLC2A9, SCN2B, NR2F2, LIG4, FAM20C, LAMA1, TRIM37, DLD, CACNA2D2, ADGRG6, PAFAH1B1, FREM1, FUCA1, WDR19, IL2RA, RARS1, SDR9C7, ABCA3, NDP, NDUFS4, PDE6B, CHCHD10, TMEM43, IFT172, SUOX, COL11A1, PEX1, WDR81, SPRED1, AGL, MYO5B, TAPT1, FA2H, DACT1, CEP290, FOXP1, IRF2BPL, MYO6, COL6A2, HIKESHI, NLGN3, FDXR, PIEZO1, ECHS1, IFT122, GLA, PEX6, AP5Z1, SLC26A5, CLCN7, COL1A1, GCM2, FIGLA, CTNNA3, PKHD1, DSP, MFSD8, MAP3K7, COL1A2, PHKA2, PYGM, HTRA1, ARSA, TYRP1, TULP1, LGI1, ADAMTS18, SNRNP200, EGLN1, WDR26, FGFR3, UMPS, AARS2, IL12B, EDN3, DNAH11, AIFM1, PSEN1, TNFRSF4, SLC12A3, TFR2, KCNK3, SIX6, SPINK5, PBX1, CACNA1E, HERC1, FECH, NEXN, POLR1C, LAMB2, TNPO3, COL9A2, OTOG, CETP, CR2, AXIN2, PRX, ZNF335, AHI1, TYMP, RPS29, COQ8A, MMACHC, ARFGEF2, DDX3X, ANKRD26, SLC26A4, PKD1, NDUFS1, WASHC5, STK11, ARHGEF10, ALG6, LRMDA, TMEM132E, ALOX12B, GATA3, PRDM12, BSND, UBIAD1, EFEMP1, MYO15A, F9, SIK1, WDPCP, ATP2A2, EPS8, PRICKLE1, TRIO, TPP1, RRM2B, CYBA, PCNT, C1R, NFKB2, OTOA, GFM2, FASLG, ETFDH, NBEAL2, CRB1, YARS1, TGFBI, TNFRSF11A, TBR1, EARS2, STAG1, GRHL3, SLC35A3, DNAH8, OCRL, SRD5A2, AGA, VPS13C, BRCA2, ATP6V1A, AFG3L2, ZFYVE26, KMT2C, GFI1B, TP63, KCNJ6, BCAP31, CCND2, CEP120, FANCM, PLOD2, NDUFAF2, GARS1, NDUFAF1, PAX2, AIP, HSF4, PROC, SPR, THOC6, DCTN1, THRB, FOXF1, ACTN1, UBE3A, ATP1A1, HSPD1, PLCE1, FREM2, SLX4, GABRB3, ERMARD, USH2A, KRAS, KANSL1, MECP2, WFS1, PRF1, TNR, TOE1, SCN1A, SCN3A, RBP4, PROM1, BCS1L, ZSWIM6, KMT5B, CALM2, MEF2A, CD2AP, PARN, PPT1, FMN2, AIRE, JUP, RDX, GCDH, SCN4A, GALC, ITPR1, LONP1, CBS, SCN8A, GPC3, SETX, SMARCB1, LAMC2, MYBPC3, GNPTG, RINT1, NUBPL, ITGB4, FN1, GJB2, RARB, ALMS1, PALB2, TBXAS1, CDK13, EFHC1, ACTL6B, RP1, ACE, FLNA, TSHR, CC2D1A, SACK1H, RAD54L, POMT2, RIN2, KCNJ2, CACNB2, SERPINC1, FYCO1, LAMB3, KIAA0753, FIG4, CASR, SCN10A, PORCN, KIF7, PLCB1, TBCE, SPECC1L, GDF3, RELA, POLK, BBS12, GATAD2B, PCYT1A, CHM, TELO2, TCIRG1, HOXD13, APOB, FLNB, POMGNT1, WDR45, TUBGCP4, KCNQ4, CCNO, ANKRD11, ISCU, PRDM8, MEGF8, TOPORS, HARS2, SMAD3, NLRP3, KIF1B, ABCD1, WAS, EXT2, KRT16, UNG, COMP, COL4A4, RAF1, ATL1, ALDH3A2, ALDH5A1, DOCK8, PRSS1, BCKDHB, RTN2, DGUOK, DYNC2H1, ADNP, KRT1, MPDU1, TGFB1, ANOS1, STIM1, LOC112694756, GJB1, TP53, LPL, INF2, AMHR2, SCARB2, GDI1, TAF1, MYCN, CENPE, SACS, TUBB, CRYM, EBF3, SPAST, FOXE3, DYNC2I1, MKS1, SCYL1, PCSK9, PIGA, IL2RG, SCN2A, ALG3, EDARADD, CHKB, TACR3, DARS2, FLCN, DOCK7, SERPINB6, PROS1, KBTBD13, DSCAM, CLCN5, NOG, NOD2, COCH, DHDDS, ACTA2, NARS2, CAPN3, GATA4, HNRNPK, TMEM127, KCND3, CHRNE, ERCC2, TBX3, MYPN, CHRND, RASGRP2, ERLIN2, EPHB4, CFC1, MMAA, RNASEH2B, TMEM240, AICDA, EFEMP2, ACTA1, MED17, DVL1, NAGLU, UFSP2, POLR1A, CYLD, GRIN2B, PRKD1, CLPP, APOA5, ATL3, RPS24, LYST, VWF, UBE2A, KRT83, NPRL3, MTHFR, NEXMIF, EEF1A2, RASA1, RNF113A, DCHS1, ELP1, SEPTIN9, GNPTAB, PURA, LTBP4, CACNA1H, SCN1B, EYA4, KCNQ3, PCDH15, IGF1R, MMUT, STAG3, ADSL, CACNB4, LAMC3, GLRB, PDHX, CALM1, MAN2B1, CYP26B1, MSH6, KIF21A, PEX3, TEK, ADGRG1, CLDN14, SLC35A2, CNNM2, TBC1D24, FGFR2, GLB1, MB, SDHA, GJA8, GABRG2, FLI1, OPA3, RELN, LRPPRC, CHAT, CARMIL2, CEP83, SHH, QDPR, SLC4A11, ARG1, ZMPSTE24, TGFB3, UNC13D, GFM1, IDS, DES, STIL, NHP2, PIK3R2, TCOF1, GYS2, APTX, PRKDC, PIK3R1, DHX30, NR5A1, TTC19, TBX6, COQ6, PSAP, SLC22A5, CSPP1, MTFMT, TRRAP, CUL7, IQSEC2, GABRB2, NRXN3, COG4, CPAP, PLCB4, EXT1, SRCAP, NAA10, EYA1, KAT6A, DPAGT1, PLA2G6, KCNE1, C3, CHD4, F11, MED13L, CLCNKA, FGF23, GMPPB, SMAD9, ATP1A2, VCP, MEIS2, TCTN2, CARD11, ROBO3, DNM2, SETD5, RUNX2, STRC, RAD51D, SPG11, MBTPS2, PMM2, IGF2, BCL11A, BAP1, SBF1, SOX4, NHEJ1, EDA, MTM1, IHH, MSTN, GALT, CDKN2A, SLC46A1, MOCS2, EXOSC3, MOGS, PTRH2, FBP1, ENPP1, F10, NHLRC1, SHOC2, RAD21, MRAP, IL17RC, FOXL2, DSE, VCAN, ERCC4, AP3B1, POC1A, ELOVL4, COL4A6, AMPD2, FOXG1, SLC39A13, ROM1, COL18A1, OBSL1, MYT1L, UMOD, PAH, MYH10, PROP1, ATP7A, CYP19A1, CACNA1A, RPL10, HSPG2, COL4A2, LDLR, TGFBR2, RBM20, BTK, SUCLA2, PHIP, B9D1, ATM, CYP4F22, MID1, CTC1, COL6A1, TINF2, MTRFR, DHH, PJVK, MYL3, NRAS, SLC5A2, NDUFB11, COL6A3, SOX10, RBFOX1, NEK1, KIF5C, MAP2K2, ALG11, HARS1, SQSTM1, CLRN1, DNMT1, PRRT2, SPTA1, PRPF8, ESPN, RAG1, RAPSN, CDKN1B, STS, ACTG2, EGFR, SMARCAL1, PPP2CA, PEX5, NR3C2, BEST1, FGF12, ITGA6, SLC25A15, ABCA1, ROR2, AMH, TRAF3IP2, FGD4, PTDSS1, EGR2, RGS9BP, HCN1, TAP1, STRA6, AKT3, ARX, DNMT3B, DNAAF3, PIK3CA, ODAD3, GLRA1, CEP164, MLH3, TAFAZZIN, KARS1, ASS1, SMPD1, TMC6, SMARCA4, IL17RA, SRP72, AUTS2, GABRB1, LCAT, KCNA5, FAR1, MIP, COX7B, RECQL, CPT1C, ALX4, BDP1, NDUFB9, HNF1B, NAGS, DNM1L, SLC40A1, TRIOBP, XPA, AFG2A, ASXL3, CD40LG, DENND5A, PPP2R5D, ITGB3, TRIP11, CYB5R3, TAT, POMT1, WT1, CPLANE1, KRT2, PKP2, MERTK, FGF10, COL4A1, NR2E3, NPHP1, TPM3, GTPBP3, IDH3B, STXBP1, RBFOX3, GAMT, PXDN, EPHB2, SOX11, NOTCH1, LMX1B, PIP5K1C, ADAT3, ABCC6, HEPACAM, CHRNA4, GRHPR, GORAB, LAMA4, KCNB1, RSPH1, YARS2, FANCC, BAG3, NUP133, RAD50, POU4F3, SLC12A1, DEAF1, OXCT1, COL3A1, RALGAPA1, IKZF1, QARS1, MTO1, GAN, CHRNB2, TWNK, ZBTB18, ACSF3, SMARCA2, ALG1, SEC23B, EP300, CD96, NDUFS6, HPS5, SDHD, ABCA4, NDUFAF4, DNAAF5, GPAA1, PC, NEK9, TSEN54, COQ2, GYG1, DARS1, PLD1, LGI4, G6PD, EEF2, HDAC8, CLTC, KCNH1, PKD2, HADHA, ADGRV1, AMACR, PITPNM3, G6PC1, FZD6, TRPM1, HRAS, EPHA2, HPRT1, NF2, IFNGR2, ZIC3, NFIA, COL10A1, COG6, UBE3B, TSPEAR, USP53, HLCS, RYR1, ARSL, HMGCL, CHRNA2, DNAH1, MTRR, EDNRB, LDB3, GABRA1, ZFP57, CYP11B1, CDH23, FOXP3, JAG1, MC4R, EMG1, HCCS, CTLA4, ETFB, PLOD1, CUL3, BIVM-ERCC5, TRAPPC9, CLN5, GLMN, ABCC9, NFIX, WDR62, ALG2, CDT1, ITGA7, ZC4H2, NDUFS7, ARID1B, TCTN1, TTPA, JPH2, VPS13B, ZNF423, DOCK6, AP4S1, CD59, SLC26A2, OTOF, CNTNAP2, MYH11, RPGR, SLC25A19, MED12, XIAP, FGD1, KIF5A, CLN8, MED25, AP4B1, NDUFS3, NALCN, SIPA1L3, NPHP4, CD164, KCNJ11, LMOD3, ZDHHC9, MEF2C, APC, CCM2, KDM6A, SBDS, CANT1, SUCLG1, SLC24A1, CACNA1C, PDGFB, ALAS2, BSCL2, FGF8, GAD1, AKT1, ZMIZ1, GDF6, KMT2D, ATP5F1A, RAD51C, SPTLC1, HEXA, PRPH2, F13A1, PDZD7, MED13, EYS, CYP27A1, SMS, PRUNE1, ALK, VHL, DCLRE1C, UBR1, DDC, CCDC40, JAK3, KCNJ13, CHRNB1, VPS13A, RIPOR2, GSN, XRCC2, CNGB1, SEMA4A, NKX3-2, TK2, MYH2, SLC18A3, F7, DCPS, MUSK, TGM1, ABCA12, KLHL24, ITGA8, NSD2, ZEB2, TMEM70, SOS2, FOXRED1, CDH15, DPT, POLR3B, EFTUD2, FBN1, SULT2B1, AMT, KCNQ1, ZMYND10, ABCB11, CSNK2A1, MARVELD2, HACE1, MED23, ARF1, HECW2, GPR143, EIF2AK3, COQ9, PSTPIP1, PYCR2, POU1F1, MMP13, SLC4A1, COL17A1, ACADVL, ODAD1, MYH6, CREBBP, FRRS1L, BLM, TSEN2, TNFRSF1A, CFH, CASQ2, ATP2B3, RPS10-NUDT3, PHF6, SGCA, ACTC1, INSR, FARS2, IMPDH1, OTC, FANCF, ROBO2, SLC25A12, PMS2, TTBK2, DYSF, CSF1R, PAK3, ADAMTS10, HCN4, TRPS1, SOX9, TLK2, PNKP
